Paper: PMC7113114
Gene lists read by software from the paper's tables and supplementary files (Rummagene). Names were converted to human gene symbols, whatever the organism studied; row order is not kept.

Column: v1.xml-Table_3-Gene
Genes (13): CLDN23 CMBL DTX2 GIMAP2 GREB1L ITPKB LAMA3 LIMK1 LRRC14B OR2M5 PDZD8 PRDX3 TMEM236
